Source: Rummagene, which extracts columns of genes from supplementary tables. Genes are given as human symbols even where the study used another organism, and not in the table's order.

Genes (1506): A2M, A4GALT, AAAS, AANAT, ABCA12, ABCA2, ABCC4, ABCD1, ABCF2, ABHD6, ABO, ACKR3, ACKR5, ACOT7, ACOX1, ACOX2, ACTG2, ACTL6B, ACVR1B, ADAM17, ADAM18, ADAM19, ADAM22, ADAM23, ADAM30, ADAMTS13, ADAMTS8, ADCK2, ADCY1, ADCYAP1R1, ADD1, ADGRF1, ADGRL3, ADH1A, ADH6, ADO, ADRA1A, ADRB3, AFF1, AFG2B, AGBL3, AGER, AGFG1, AGFG2, AGTR2, AGXT, AHCYL2, AHI1, AHNAK, AIFM1, AK1, AK2, AKAP13, AKAP3, AKAP6, AKAP9, ALB, ALDH1L1, ALDH3A1, ALDH3A2, ALDH4A1, ALDOB, ALK, ALX4, AMBN, AMHR2, AMN, AMPD3, AMPH, ANGPTL4, ANKHD1, ANP32B, ANTXR1, ANXA4, ANXA9, AP2B1, AP5S1, API5, APLP1, APOA1, APOBEC3G, APOC1, APOD, APOE, APOL5, APOOL, APPBP2, AQP4, AQP6, AQR, ARAP3, ARHGAP22, ARHGAP32, ARHGAP35, ARHGAP45, ARHGEF4, ARL4C, ARMC9, ARNT, ARNT2, ARPC2, ARPP19, ASB6, ASCL3, ASIC2, ASIP, ASPM, ATG12, ATN1, ATP10A, ATP2A3, ATP4A, ATP6V0A1, ATP6V1B1, ATP6V1G2, ATP9B, ATXN10, ATXN7L3B, AURKA, AURKAIP1, AUTS2, AVPR2, AZU1, B3GALT5, B4GALT2, B9D1, BAG5, BARX1, BAZ1A, BAZ2A, BBS9, BCAN, BCAT1, BCL11A, BCL2L10, BCL2L11, BCL2L14, BCL3, BCL7A, BDNF, BECN1, BGN, BICC1, BLTP1, BMP5, BMP7, BMPR2, BOP1, BPI, BRF2, BRINP2, BTG3, BUB1, BUD31, C11orf24, C17orf75, C1QTNF1, C1QTNF3, C1S, C1orf116, C1orf21, C1orf56, C3orf18, C4BPB, C7orf25, C8B, C8G, CA12, CAB39L, CABP1, CACFD1, CACNA1G, CACNA2D1, CADM4, CADPS, CALB1, CALD1, CALML4, CAMK1G, CAMK2A, CAMKK2, CAMSAP2, CANX, CAPN2, CARD10, CARD14, CARD8, CARS1, CASKIN2, CASR, CAV3, CBLB, CBX2, CC2D1A, CCAR2, CCDC198, CCDC28B, CCDC40, CCDC57, CCDC86, CCHCR1, CCIN, CCL19, CCL25, CCL27, CCL4, CCL5, CCN5, CCNA1, CCNF, CCR2, CCR8, CCT2, CCT8L2, CD22, CD24, CD244, CD247, CD300A, CD34, CD40, CD9, CDC14B, CDC23, CDC25C, CDC27, CDC42BPA, CDC42BPB, CDC42EP1, CDC42EP4, CDC45, CDH4, CDHR1, CDK13, CDK5RAP1, CDKN2C, CDKN2D, CEACAM3, CEACAM5, CEACAM6, CELA3A, CELF1, CELF3, CEP295, CEP63, CFAP410, CHAF1B, CHAT, CHD2, CHI3L1, CHML, CHRNA1, CHRNA2, CHRNA4, CHST4, CINP, CIRSR, CISD1, CKAP4, CKS2, CLCA1, CLCA2, CLCNKB, CLDN18, CLEC10A, CLEC11A, CLEC4M, CLIC3, CLSPN, CMA1, CMKLR1, CNOT3, CNOT9, CNR1, COBLL1, COL15A1, COL17A1, COL19A1, COL6A1, COL6A3, COL8A2, COL9A1, COLEC11, COLGALT1, COLQ, COMT, COPE, COQ8A, COX7A1, COXFA4L2, CP, CPE, CPED1, CPLANE1, CPLX3, CPNE6, CPT2, CRABP1, CRABP2, CRACDL, CRCP, CRCT1, CRHBP, CRIM1, CRISP2, CRMP1, CRNN, CRTAC1, CRTC1, CRX, CRYBA1, CRYBB1, CRYBB2, CRYBG2, CSE1L, CSF1, CSF2, CSF2RA, CSHL1, CSPG4, CSRP3, CST1, CST3, CST4, CST5, CT55, CTLA4, CTRC, CX3CL1, CYLD, CYP11A1, CYP11B1, CYP1A1, CYP2C19, CYP2D6, CYP2D7, CYP2W1, CYP3A7-CYP3A51P, DAG1, DAGLA, DAPK1, DCAF11, DCAF4, DCAKD, DCHS1, DCUN1D4, DDHD2, DDX1, DDX18, DDX31, DDX51, DDX54, DDX60, DECR1, DELE1, DENND2A, DESI2, DHTKD1, DHX9, DIAPH2, DKC1, DLGAP1, DLST, DMAC2L, DNA2, DNAH3, DNAH9, DNAI4, DNAJA4, DNAJB12, DNAJC6, DNAJC9, DNASE1L3, DNASE2B, DOCK3, DOK1, DOK4, DPEP3, DPF1, DPF3, DRC9, DRD2, DSPP, DSTN, DTNB, DTYMK, DUOX1, DUSP14, DUSP9, DYNC2H1, DYRK4, E4F1, ECPAS, EDA, EDN1, EDN3, EDNRA, EEF1A1, EFCAB14, EFCC1, EFEMP1, EFHD1, EFNA5, EFR3B, EGFR, EHBP1L1, EHMT1, EIF2S1, EIF2S3, ELK1, ELN, ELOVL6, ELP1, EMC10, EMCN, EMILIN1, EML1, ENDOU, ENG, ENOX2, ENSA, ENTPD2, ENTR1, ENTREP2, EP300, EPB41, EPHB4, EPHB6, EPHX3, EPN1, ERAP1, ERBB2, ERG, ESPL1, ESPN, ESR1, ESR2, ESRP1, ESS2, ETS2, ETV1, ETV3, ETV6, EXD3, EXOSC1, EXOSC10, EXT1, EXTL1, EZR, F11, FABP1, FADS3, FAIM2, FAM107A, FAM120A, FAM149A, FAM163A, FAM90A1, FANCF, FAP, FASTKD3, FAT2, FBLN1, FBLN2, FBXL8, FBXO17, FBXO21, FBXO41, FCHSD2, FERMT2, FGB, FGD1, FGF1, FGF14, FGF18, FGF5, FGF6, FGFR4, FGL1, FHL5, FHOD3, FILIP1L, FKBP10, FKBP4, FLT3, FMOD, FN1, FN3K, FNDC3A, FOSB, FOSL2, FOXA2, FOXE1, FOXJ1, FOXN2, FRAS1, FRMD1, FRMD4B, FRMD8, FRMPD1, FRRS1L, FRZB, FSTL3, FUCA1, FUT1, FUT9, FXR2, FYB1, FYN, G0S2, G3BP1, GABRE, GABRQ, GAD2, GAL, GAL3ST1, GAPDHS, GARRE1, GAST, GATB, GCAT, GDF10, GDF15, GDPD5, GFER, GFRA3, GGA2, GH1, GJA4, GJA5, GJB3, GJB4, GJD2, GLI2, GLP1R, GLRA2, GLYAT, GNA11, GNA14, GNAL, GNAO1, GNB5, GNS, GOLGA1, GPD1, GPD1L, GPKOW, GPR107, GPR143, GPR17, GPR173, GPR25, GPR39, GPR4, GPR75, GPR87, GPRC5A, GPRC5B, GPX5, GREB1, GRHPR, GRID2, GRIK4, GRIN1, GRK4, GRM1, GRM2, GRM3, GSG1, GTF2F1, GTF3C1, GTPBP4, GUCA1B, GUCY2F, GZMB, H2BC13, H2BC15, H2BC17, H3C3, H4C2, H4C4, H6PD, HABP2, HACL2, HAND2, HBEGF, HDAC11, HDHD3, HEATR3, HERC5, HERC6, HES1, HFE, HGFAC, HGH1, HHIPL2, HIF3A, HIVEP1, HIVEP2, HJURP, HLA-DOA, HLA-DQB1, HMG20B, HMGCS2, HMGN3, HMGN5, HNF1B, HNRNPUL1, HOMER1, HOXB6, HPN, HPS4, HR, HRH1, HRH4, HSD17B1, HSD17B6, HSD3B1, HSPA8, HTR3B, HUWE1, HYAL3, ICA1, IDS, IDUA, IFI44, IFI6, IFIH1, IFIT1, IFIT2, IFIT3, IFNA17, IFNA21, IFNA4, IFNG, IFT140, IFT27, IGFBP3, IGFBP4, IGSF1, IGSF9B, IL12RB1, IL17B, IL18BP, IL1RN, IL2RB, IL33R, IL6ST, ILF3, INAVA, INF2, INHA, INHBA, INPP5A, INPP5F, INS, INSL4, INTS15, INVS, IPO5, IPO7, IRF4, IRX5, ISG20, ISG20L2, ITGA1, ITGB1BP1, ITGB8, ITIH1, ITPKA, ITPKC, IVD, JADE2, JAM2, JPH3, KANK3, KAT6B, KAZN, KCNAB1, KCNAB3, KCNB2, KCND1, KCNH2, KCNH6, KCNJ12, KCNJ15, KCNJ8, KCNK15, KCNK3, KCNQ1, KCNS3, KCNV2, KCTD17, KDM4B, KHDC1L, KHDRBS1, KIAA1549L, KIF25, KIF5C, KIFC3, KIR2DS4, KIR3DL2, KIR3DL3, KIR3DS1, KL, KLC1, KLK10, KLK13, KLK15, KLRD1, KLRF1, KMT2A, KNG1, KNL1, KPLCE, KPNA2, KPNA6, KPNB1, KRT10, KRT12, KRT15, KRT16, KRT19, KRT3, KRT4, KRT5, KRT76, LAMA2, LAMA3, LAMB1, LAMC2, LAMP3, LANCL1, LARP6, LBP, LBX1, LCP2, LDAH, LDLR, LENEP, LEPR, LHX6, LIMA1, LIMD1, LIPE, LMO3, LMX1B, LOC728392, LOXL2, LPAR2, LPAR3, LPIN2, LRFN3, LRIT1, LRRC15, LRRC20, LRRFIP2, LRRK1, LRRTM2, LSS, LTB4R2, LY6E, LYPD1, LYPLA2, LYZ, MACROH2A1, MAG, MAGEA10, MAP2K2, MAP3K13, MAP4, MAPK14, MAPK8IP1, MAPK8IP3, MAPKAPK2, MAPKBP1, MAPRE2, MAPRE3, MAPT, MARK1, MASP2, MAST2, MAT2A, MAX, MBD5, MBNL2, MC3R, MCF2L, MCM4, ME2, MED13L, MED20, MEOX2, MEP1A, MERTK, METTL2B, METTL3, MFAP3L, MGAT5, MGP, MICB, MIIP, MKRN2, MLH3, MLXIP, MMP11, MMP14, MMP15, MMRN2, MN1, MOBP, MOCS1, MOG, MPHOSPH10, MPZ, MRPL52, MRPL58, MRPS10, MSC, MST1, MT1G, MT1M, MTAP, MTF1, MTHFR, MTMR8, MTPAP, MTSS2, MTUS1, MUC1, MUC2, MUC5AC, MUC5B, MXD3, MXRA7, MYBL2, MYBPC1, MYBPC3, MYCT1, MYH11, MYH2, MYL3, MYO1E, MYOZ3, N4BP2L1, NAA35, NAALADL1, NACC2, NAPA, NAT10, NAXD, NBL1, NBPF1, NCAM1, NCAPH2, NCBP1, NCKIPSD, NCOR2, NCR2, NCR3, NCS1, NDUFA10, NECTIN1, NEK4, NENF, NES, NF1, NFIC, NFX1, NGB, NGLY1, NHLH2, NIF3L1, NIPA2, NKAIN1, NKG7, NKX2-8, NKX6-1, NLGN3, NMUR1, NOL10, NOL3, NOS1, NOX5, NPAS1, NPAS2, NPAT, NPBWR2, NPC1L1, NPFFR1, NPHP4, NPIPA1, NPPB, NPPC, NPY2R, NR2E3, NR2F6, NR4A1, NR4A3, NR5A1, NR5A2, NRF1, NRIP1, NRP2, NRXN2, NTRK3, NTSR2, NUDC, NUDCD3, NUP205, NUP214, NUTF2, NXF3, NXPE4, NXPH4, OAS1, OAZ3, OBP2A, OBSL1, OGG1, OGT, OPCML, OPN1SW, OPRK1, OR2F1, OSGIN2, OTOF, OTOR, OTUB1, OVOL3, P2RY6, P3H2, P4HA2, PAFAH1B2, PAGE1, PAK5, PALMD, PAQR5, PARD6A, PARVA, PAX8, PAX9, PBX2, PCDH7, PCDHA10, PCDHA3, PCDHA6, PCDHGA11, PCDHGA9, PCDHGB6, PCID2, PCIF1, PDE4D, PDE6D, PDE8A, PDIA2, PDLIM3, PDLIM4, PDLIM7, PDPN, PDX1, PER2, PEX1, PFKFB4, PGC, PGF, PHF10, PHF11, PHLDA1, PIDD1, PIERCE1, PIEZO2, PIGO, PIGP, PIGR, PIK3CB, PIK3R2, PIK3R5, PKNOX1, PLA2G12A, PLA2G2D, PLA2G2F, PLA2G3, PLA2G6, PLAA, PLAUR, PLCE1, PLCL2, PLD1, PLEKHM2, PLIN2, PLN, PLPBP, PLPP3, PLXNB2, PLXNB3, PMEPA1, PML, PMM2, PMPCB, POFUT1, POGLUT1, POGLUT2, POLDIP2, POLR1F, POLR3G, PON3, POP5, POPDC2, POU2F3, POU3F1, POU3F2, PPARA, PPFIA4, PPFIBP1, PPFIBP2, PPIA, PPIH, PPL, PPM1F, PPP1R1A, PPP1R26, PPP1R37, PPP1R8, PPP2R1A, PPP5C, PPP6R1, PRAME, PRB4, PRDM11, PRF1, PRG2, PRG4, PRKCH, PRKCI, PRM2, PRMT2IP, PRMT8, PROP1, PRORP, PRPF18, PRPF31, PRR5L, PRRC2A, PRSS16, PRSS8, PRUNE1, PSAT1, PSD, PSENEN, PSG3, PSMA1, PSMB2, PSMD6, PSMD7, PSORS1C1, PTCD3, PTGDR, PTGER3, PTK2, PTMS, PTN, PTPRD, PTPRS, PWWP2A, PYGM, QTMAN, R3HCC1, R3HDM2, RAB17, RAB23, RAB36, RABEP2, RABEPK, RAD23B, RAD51B, RAD9A, RAI1, RAP1GDS1, RAP2B, RAPGEF3, RAPSN, RARRES2, RASGRP2, RASSF4, RBCK1, RBFOX2, RBM12, RBM4B, RBM6, RBMS2, RBMXL2, RBP4, RCVRN, RDX, RECQL4, RER1, RFTN1, RFX1, RGS16, RGS20, RGS6, RHCG, RHEB, RHEX, RHOBTB3, RIC8B, RIMS1, RIOX2, RITA1, RNASE1, RND2, RNF114, RNF130, RNF144A, RNF186, RNF34, RNF6, RNMT, ROBO4, RPAIN, RPL10L, RPLP2, RPS4X, RPS8, RRP8, RSAD1, RSL1D1, RSRP1, RTN2, RUNDC3A, RUSC2, RXFP3, S100B, S100G, S1PR2, S1PR5, SACK1E, SARDH, SBNO2, SBSPON, SCAF11, SCARB2, SCARF1, SCG5, SCLY, SCN8A, SCN9A, SCP2, SCRT1, SCTR, SDC1, SDC3, SEC14L3, SECTM1, SEL1L, SEL1L3, SEMA3C, SEMA3F, SEMA4G, SEMA5A, SEMA6A, SENP3, SERPINA2, SERPINA4, SERPINA5, SERPINC1, SERPINE2, SERPINF1, SESN1, SET, SETD4, SEZ6L, SF3A3, SFN, SFRP4, SFTPD, SGCD, SH3BP4, SH3BP5, SH3GL2, SHANK2, SHBG, SHC3, SHISA6, SIGLEC1, SIGLEC6, SIM2, SKAP1, SKAP2, SKIC3, SKIC8, SKIL, SLC11A1, SLC15A2, SLC16A8, SLC17A9, SLC19A1, SLC22A17, SLC22A6, SLC25A21, SLC25A42, SLC26A1, SLC2A8, SLC2A9, SLC35E1, SLC35E3, SLC35H1, SLC4A1AP, SLC4A3, SLC4A7, SLC5A2, SLC5A7, SLC6A11, SLC6A2, SLC6A3, SLC6A5, SLC7A1, SLC8A1, SLCO1B3, SLCO2B1, SLN, SMAD9, SMARCA4, SMCP, SMG1, SMG8, SNN, SNRPA1, SNRPF, SNTB2, SNTG2, SNX13, SOCS3, SOCS7, SORBS1, SORBS2, SOWAHC, SOX21, SOX4, SP100, SP110, SPAG6, SPATA2, SPATA2L, SPATS2, SPATS2L, SPCS2, SPINK5, SPON2, SPPL2B, SPRED2, SPRING1, SPRR1A, SPRR3, SPTBN1, SPTBN2, SPTLC2, SQLE, SRRT, SRSF10, SRSF3, SRSF5, SRSF6, SRSF7, SRSF8, SRY, SSX1, SSX2IP, ST7L, ST8SIA2, STAB2, STAC, STAM2, STAR, STAT4, STAT6, STC1, STMN3, STRN, STS, SUGP2, SUPT16H, SUPT20H, SV2A, SYDE1, SYNDIG1, SYNE1, SYT11, SYT13, SYT17, SZRD1, TAAR5, TACC1, TACC2, TACR3, TAOK2, TAP2, TAPT1, TAS2R13, TAS2R3, TAS2R9, TAT, TBC1D16, TBC1D5, TBCB, TBCC, TBCCD1, TBL1Y, TBX1, TBX21, TBX6, TCEA2, TCF3, TCF4, TCTN3, TDO2, TEAD4, TEDC2, TEF, TEFM, TEK, TEKT2, TENM4, TERF1, TESK2, TEX11, TEX13A, TEX14, TFAP2A, TFCP2L1, TGM1, TGM4, TH, THAP4, THBD, THNSL1, THNSL2, THOC1, THRA, THRAP3, THSD4, THY1, TIA1, TIAL1, TIAM2, TIE1, TIMM8A, TIMP4, TLE4, TLE5, TM4SF4, TM4SF5, TMEM143, TMEM144, TMEM230, TMEM259, TMEM50A, TMEM70, TMEM74B, TMEM87A, TMF1, TMPRSS2, TMPRSS3, TMUB2, TMX4, TNC, TNFSF11, TNIP1, TNIP3, TNK2, TNKS, TNNI3, TNP2, TOM1L2, TOMM40, TOP1, TOP3B, TOR1B, TOX4, TP63, TPM2, TPPP, TPSAB1, TPSD1, TRADD, TRAF3IP3, TRIB2, TRIM14, TRIM2, TRIM23, TRIM3, TRIM31, TRIM33, TRIM9, TRMO, TRMT61A, TRO, TRPA1, TRPC6, TRPM1, TRPM2, TRPM8, TRPV5, TSC22D2, TSFM, TSPAN3, TSPAN32, TSPO2, TSPYL1, TSSC4, TTC12, TTC19, TTC21B, TTC22, TTC39A, TTC9, TTLL5, TUB, TUBA1B, TUBA1C, TUSC2, TUSC3, TUT1, TXNIP, TYRO3, U2AF2, U2SURP, UAP1L1, UBAP1, UBB, UBC, UBE2D4, UBE3C, UCP2, UMOD, UNC93A, UNG, UPB1, UPK2, USH1C, USP10, VAC14, VCAM1, VCAN, VCP, VDAC1, VEZT, VGLL1, VGLL4, VPS16, VTCN1, WDHD1, WDR76, WHRN, WIPF1, WIZ, WNT16, WNT5B, WNT6, WRAP53, WSCD2, XCL1, XIAP, XRCC2, XRCC6, XYLB, YBX1, YES1, YIPF1, YIPF2, YME1L1, YWHAQ, YWHAZ, ZBTB32, ZBTB35, ZBTB7C, ZC3H7B, ZCCHC24, ZFHX4, ZFPL1, ZFYVE9, ZIC1, ZKSCAN7, ZMAT3, ZMYND8, ZNF112, ZNF134, ZNF16, ZNF185, ZNF202, ZNF207, ZNF222, ZNF224, ZNF280B, ZNF3, ZNF335, ZNF395, ZNF415, ZNF480, ZNF669, ZNF7, ZNF821, ZNF93, ZSCAN2, ZSCAN26
Column: Table_3.XLSX-TE_Controls-Unnamed_1
Caption: The entire list of genes with their espective gene significance and module membership correlation values across all modules identified in TE/Cont comparison  Click here for additional data file

Genes (50): ABHD6, ACOX2, ALPG, APOD, BICC1, CACNA1A, CCNE2, COL6A3, CST1, CXCR6, DUS2, EDA, EGFR, ERAP2, F11R, FERMT2, FRMD4B, GLRX3, GMIP, GREB1, GRIN1, HLA-DOA, IFNG, ITGAL, KRT4, LARP6, MBNL2, NACC2, NKX2-8, OGT, OPN1SW, PATJ, PCDHGA11, PON3, PRMT8, RAB25, RAPSN, RHEX, S100G, SERPINC1, SLC1A2, SNX13, SRRT, SRSF6, STAM2, TEX13A, TTC23, UBB, UNC93A, VTCN1
Column: fpsyt-12-581093.nxml--Gene_symbol
Caption: identified 53 genes with evidence for differential expression between subjects with TE and PTSD (**Table 2**)  Significant single gene expression analyses between the different comparisons at an FDR of 10%GREB1ABHD6FRMD4BSERPINC1–SLC1A2C1orf186OGTSRRTGRIN1CST1COL6A3OPN1SWEDAIFNGUNC93AFERMT2ALPPL2GLRX3APODKRT4DUS2CXCR6STAM2RAPSNACOX2TEX13ALARP6INADLSRSF6F11RITGALGMIPCACNA1ACCNE2NACC2EGFRBICC1HLA-DOANKX2-8RAB25MBNL2PRMT8S100GERAP2VTCN1SNX13PCDHGA11TTC23UBBPON3

Paper: PMC8060466 (part 2 of 2)
